Gene lists read by software from the paper's tables and supplementary files (Rummagene). Names were converted to human gene symbols, whatever the organism studied; row order is not kept.

Genes (8): MLH1 LAMA2 BRCA1 BRCA2 DMD NF1 MSH2 ACADM
Column: gkp215.nxml--Gene
Caption: allows HSF to predict modifications of ESE and/or ESS motifs using all available matrices (**Table 4**)  Exonic mutations known to result in exon skipping through ESE inactivation or ESS activationACADMBRCA1BRCA2DMDMLH1MSH2LAMA2NF1

Paper: PMC2685110
